Paper: PMC4242170
Source: Rummagene, which extracts columns of genes from supplementary tables. Genes are given as human symbols even where the study used another organism, and not in the table's order.

Column: v1.xml-Table_1-Receptor
Genes (8): FCRL1 FCRL2 FCRL3 FCRL4 FCRL5 FCRL6 FCRLA FCRLB
